Source: Rummagene, which extracts columns of genes from supplementary tables. Genes are given as human symbols even where the study used another organism, and not in the table's order.

Genes (9): AFP, ISL1, LAMA1, LPL, NANOG, OLIG2, POU5F1, RUNX2, SOX17
Column: ijmsv11p0391.nxml--Gene_name
Caption: PCR was performed in 0.2 mL Eppendorf tubes (Axygen) with a final volume of **1**  List of genes with primer sequence and the product sizeSOX17ISL1AFPPOU5F1OLIG2T (brachury)NANOGRUNX2HNF-3 BetaLAMA1OSTEOCALCINPPARγ2LPLAGGRECANCOLLAGEN 2A1

Paper: PMC3964446
